Paper: PMC11057422
Source: Rummagene, which extracts columns of genes from supplementary tables. Genes are given as human symbols even where the study used another organism, and not in the table's order.

Column: JCMM-28-e18308-s001.docx-0-Gene
Genes (8): ACTB, CRK, CRKL, GAPDH, GATA1, GYPA, HMGB2, SCN2A

Column: JCMM-28-e18308-s001.docx-1-Gene_Symbol
Genes (12): AHSP, EPB41L3, HBA1, HBA2, HBD, HBZ, PKLR, RHCE, RHD, SPTA1, SPTB, TFRC

Column: JCMM-28-e18308-s001.docx-2-Protein_Symbol
Genes (8): CRKL, GATA1, HBD, HBE1, HBG1, HBZ, HMGB2, PKLR
